Paper: PMC11253282
Source: Rummagene, which extracts columns of genes from supplementary tables. Genes are given as human symbols even where the study used another organism, and not in the table's order.

Column: mmc2.xlsx-Sheet1-Unnamed_2
Genes (81): TUBB, KCNV1, STXBP1, NBEA, THOC2, CACNG2, WNT8B, CACNG3, GLUD1, IQSEC1, HK1, PRPS1, EFTUD2, UBR5, KCNJ3, FRMD4A, SLC12A5, MAST1, CALM2, SLC2A1, TFAP2A, TRIO, YWHAG, TRIM8, TBL1XR1, HUWE1, U2AF1, KDM1A, CSNK1G2, FAR1, MED12, SMC3, FGD1, WDR82, KLHL11, KCND2, PHIP, USP7, STT3A, CUL2, UBA1, SLC20A2, KCNJ2, RBM8A, RHOG, ARFGEF1, CALM3, HNRNPH1, ABCC9, DIP2C, RUVBL2, HECW2, RALGAPA1, CLCN4, ZEB2, SMC1A, XPO1, XPR1, CHD2, ATP1A3, PC, NIPBL, MYT1L, FLNC, AGPAT3, TAF1, OGDH, ACO2, STX1B, FLNA, TBX1, GABBR2, NSD3, KIF1B, FAM50A, PACS1, STT3B, CNNM2, HCFC1, CHD4, NEDD4L
